Paper: PMC10982947
Source: Rummagene, which extracts columns of genes from supplementary tables. Genes are given as human symbols even where the study used another organism, and not in the table's order.

Column: table_s1_bbae128.xlsx-Case_Study_1-cell_cycle-Venn-Gene
Genes (1194): PDE4DIP, MRPS7, MECR, PNO1, KAZN, ZMYND8, ESYT2, DPH1, MTSS2, SSB, CHEK1, LUC7L3, GCHFR, SDSL, GTF2E1, RNF181, G3BP1, SOCS2, UQCR10, KIF4A, NAPA, CDK11B, YBX1, COPZ1, TRIP13, SND1, NOC2L, ATP5PF, CUL5, MSN, PAK1IP1, DNPH1, MCM4, SNCA, CCDC12, TKT, GPX4, BZW2, TMOD1, CASTOR2, ARHGDIB, EDC3, PLOD1, KIF11, CRIPT, DDX21, CLUH, NARS1, LANCL1, CWC22, OXCT1, RRAGC, TAL1, SF3A2, PRDX3, PRC1, IGF2BP2, SBDS, CKAP2, PITPNB, YARS1, TWF1, ARMC6, TBC1D4, CIAPIN1, SRM, XPO1, MATR3, MRPL17, PLBD2, HSPB1, NIF3L1, PDCD6IP, PCTP, PRPF40A, EIF2S1, SLC25A10, EXOSC1, QKI, ARPC1B, METTL21A, GNPDA1, DYNC1LI1, UBE2I, THOC1, DLD, NAA10, NDUFS1, USP9X, CHAF1B, TIMM9, CCNB1, MECP2, POLR1E, VPS13C, ZNF143, GMDS, EIF3F, NDUFS8, FKBP8, RBM25, KNSTRN, BUB1, SMAD4, ALDH4A1, SNRNP70, SMARCD2, FKBP5, ANKMY2, CTSA, PPA2, EIF4A3, GLOD4, FN3K, SDHB, UTP15, ASH2L, SNRNP200, NUTF2, DCPS, UTP14A, NANS, BMS1, D2HGDH, AFDN, PDS5A, CCDC86, HEXB, ACTC1, ARPP19, GTF2F1, SNCG, PSMD5, ACBD7, ICAM1, GGCT, HDAC1, DAZAP1, HNRNPH3, EPB41, SMARCA4, GTF2E2, HADHA, SCARB1, CORO7, ALDH9A1, GIPC1, SCAMP3, LACTB2, MAP1B, KCTD10, ZNF24, ISOC1, TALDO1, HP1BP3, ATN1, GSTO1, VPS26B, HGH1, SRSF2, UBE2S, GSN, PRP4K, SRSF3, PALM, NOP53, NDUFA5, CNP, FBL, NTPCR, EP300, SH3GL1, TRIM28, SLX9, ANXA6, EIF2S3, EXOC8, SF1, NT5DC2, CHMP4B, POLDIP3, CHMP4A, BUB1B, ACADM, NQO2, EIF2B5, HMBS, PDIA4, DCAF13, VPS4B, ESYT1, HIRIP3, BTK, GNB2, MAPDA, LRRC47, HIC2, POLR1G, GLCCI1, LUZP1, RB1, POLD1, PA2G4, NCAPH, DPP7, CCNB2, IQGAP1, CREBBP, EIF3M, CAP1, DHFR, NUP54, GMFG, SCAF1, AGPS, HNRNPR, PGK1, NIT1, SVBP, RBX1, TIAL1, TUBB2A, SPRYD4, NUP155, NCAPD2, DNAH8, HADHB, MORC3, FRYL, HNRNPK, NOP58, DNAJB1, PARG, EMD, COPA, RFC2, FXR1, CSE1L, THRAP3, ARFGAP1, CCNA2, DCTN5, HSPA14, HCCS, RRP1B, MSH6, METAP1, OGA, HYOU1, RPL31, SAP18, EIF3H, CLTC, KPNA3, S100A13, ATP5PB, RAB7A, RFC4, ACO2, P4HA1, RPRD1B, ZNF268, CHTF8, ABCF1, CSNK2A1, DIABLO, CYCS, SUMO3, PRMT5, HNRNPUL1, HCLS1, ZNF326, MIS12, S100A11, EIF4G2, PYCR3, VPS29, PCYOX1, SSRP1, LASP1, ACSM3, APOE, FAM120A, COX17, SLC29A1, TOMM34, SNF8, PAF1, CDK4, CHMP5, NAPG, CTSB, RBM33, BROX, RNPEP, SMARCD1, IDH2, RFK, GTF2B, ARMC1, AP1S1, CTSC, PTGES3, CPOX, WDR18, OXNAD1, EIF5B, RNASET2, ATP2B1, TRIM25, CTCF, HAUS1, USP7, DDX24, COA6, SSBP3, PDCD10, RRM1, CDK5RAP3, ISY1, PQBP1, SUPT16H, SNRPC, HPCAL1, TMA7, DIP2B, PPP2CB, MYL12B, ENSA, GTF2I, ANP32E, CDK7, LMNB1, NMI, TFB2M, ABL1, CSTB, HDDC3, DDX39A, BZW1, RIC8A, CDC5L, NAXD, ERBIN, MICAL3, CDK6, MYBBP1A, CNOT9, GAPVD1, SEC61B, OLA1, ENO2, ALAD, PKLR, NUP35, EXOSC4, SNX2, HACL2, QPRT, RANGAP1, AURKA, NUDT16, UBAP2L, ACSS2, TES, COX5A, ATP5F1D, NT5DC3, CSRP1, CKAP5, GGPS1, LYN, PHGDH, MFAP1, UQCRC1, BPHL, ROCK2, ELP5, FLYWCH2, PPIH, CTPS2, PRPF6, PCLAF, GALK2, HARS1, GANAB, YME1L1, AK4, CDK2, LARS1, NUDT16L1, POLR2M, GALNS, KIFC1, SF3A1, EWSR1, VPS26A, PPIL1, SART1, CD2BP2, RABL6, PRIM2, PCK2, RPS21, C8orf82, NRDC, GTF2A2, DHRS7, PLK1, ANAPC7, GEMIN5, VBP1, UTP3, PFKFB2, XRCC5, RAB27A, NUDT5, SERPINB6, GLB1, CDC26, FUS, MSH2, TTC27, TCERG1, SRP68, WARS1, IDH1, MCM6, C5orf24, CAND1, AKR1A1, BYSL, CCAR1, THYN1, RFESD, HNRNPU, SSR4, GFER, LRPPRC, CARS1, COLGALT1, SUPT6H, SF3B2, SEPTIN8, TACC3, MSI2, GFPT1, DCTN2, GOT1, SAAL1, PSIP1, CENPH, POLR1A, UBA6, SPC25, BLVRA, PRPF31, TPD52, CCT4, UBA2, MCRIP1, CPPED1, PSMB3, SRP14, HINT2, ANXA7, SUMO2, TFDP1, OXSR1, OPTN, QDPR, LMAN1, TPM4, HSP90AB1, PTPN1, ME1, RBM39, ALKBH2, CHMP4C, GALE, TTI2, RRAGB, BAIAP2L1, OXSM, EXOSC6, EMG1, LAMTOR1, NELFB, MRPL34, CDC45, ELP6, ARHGAP17, AKAP12, C1QBP, ZFTRAF1, FTL, GM2A, REPIN1, PPIL4, IRF2BP1, TJP2, IPO7, PLRG1, NUP93, PPP1R12A, NUDT4, PABIR2, UQCRC2, EIF3I, NOL11, DDX49, AKAP1, MRPL43, CAPN2, UNC45A, ITGA5, UQCRFS1, MDN1, ALDH2, GNAI3, DPYSL2, FARSA, MRPL19, TARS2, HSDL1, MOV10, SYMPK, ANXA11, CDCA3, LBR, FEN1, HMG20A, AP2A1, NAA15, ZW10, COPB1, ARL3, TRAP1, RBM10, CSDE1, NIT2, TOR1A, FAH, CPSF3, H1-10, PSMB4, UCHL5, NAMPT, POLG2, COPG2, HGS, DIMT1, CDC16, EXOSC9, ACADS, RCN2, SMS, DSN1, EHD4, MRPL1, SFPQ, IARS2, STAG2, MYO1D, PACSIN2, GNAS, ADA, HIBADH, SAE1, NUFIP2, DNAAF5, EPB41L2, BCAT2, NDUFA2, EIF3K, DCUN1D5, TBL3, SMARCC1, ATP6V0A1, LYPLA1, NDUFS7, SRSF5, LRRFIP1, UFL1, XRCC6, VPS50, KPNA2, NOLC1, PCBP2, PHACTR4, MKI67, CCAR2, CENPU, MAP4, SNRPD3, PPM1G, C8orf33, GMNN, CLTB, HNRNPH1, NELFCD, CKMT1A, XPO4, TUBB, PPP2R2A, FDPS, SERPINB1, TIMM10, WDR44, SELENOH, ELP4, ACACA, MRTO4, RAD21, HPRT1, NDUFV2, ASAH1, EIF5, NT5C2, ARPC4, P3H1, CYC1, CTNNBL1, FAHD1, KPNB1, SRSF7, APOL2, FANCD2, CCDC134, ECPAS, EIF2S2, SRSF9, DKC1, LIN7C, GLRX3, ARL2, FKBP2, GRWD1, VRK1, BKGD, PSME2, PPP2R5D, SH3GLB1, PPP1R14B, EIF3C, SRPK1, MYH9, SMC1A, SMARCE1, OSBP, CREB1, ETFA, TPX2, HAT1, HDHD2, AP2M1, NDUFV3, GAR1, E2F3, CMBL, SEPTIN6, ATP5IF1, ALYREF, BCCIP, ZNF629, WDR70, PNN, EEF1B2, ANAPC10, SNRPA, RFC3, AAMDC, TGOLN2, RBM42, SPTAN1, NES, FLII, CRYZL1, SLBP, DLGAP5, HMGN5, LIMS1, TP53RK, EIF4E, NDC80, CT45A10, GLUD1, AHNAK, PSAP, HNRNPA2B1, SLC7A5, YBX3, ACOT13, SLC3A2, PHF5A, TCAF1, PWP1, NMD3, UBA1, DNAJA2, CLTA, PPP2R5A, SERBP1, APOC1, ECI1, RPS29, TIA1, RAB18, HPF1, RARS1, EDC4, YWHAQ, SGTA, MAN1A1, MAPRE1, MIX23, TOP1, ZCCHC3, NDUFAF2, HAGH, CDC73, EPHX2, ORC3, GRB2, NFIC, NT5C, RAB1A, TSG101, FAM50A, PAXX, TXNRD2, PPP2R1B, CHID1, NCAPG, CHRAC1, NPC2, WBP2, BUB3, IARS1, ACAA2, GTPBP4, PSPC1, BCAT1, TUBB4A, HNRNPL, XPO5, C1orf50, EHD2, CALR, TMOD3, SMC2, NUDCD3, ATPAF2, NUDC, NUP88, DHX38, ZC3HC1, PELP1, SLK, DNAJC9, G3BP2, ARCN1, CBX3, SEPHS1, PGD, CHAF1A, PRDX5, FUBP3, ANAPC2, CCT3, TSFM, HDGF, FBXO5, RBM28, RCOR1, CMPK2, ACAD9, KIF2C, CDCA5, NEMF, EEF1A2, BANF1, GGH, HNRNPAB, GNG5, EXOSC7, LSM6, AHCTF1, DHRS11, MED23, VIM, FUNDC2, SMARCA5, TUBE1, SARS2, PDCD4, KMT2C, IGF2BP1, CD151, MORF4L1, TTLL12, MCFD2, POLR2B, SRP19, TFAM, EXOSC10, API5, EIF5A, EIF2B3, NSUN5, AKAP8, POLR2A, IPO9, KNTC1, ITPA, CTSL, CTSS, PURB, BLVRB, GSTK1, PAFAH1B1, PDS5B, ZC3H11A, IFI35, HSPBP1, MRPL54, KIF5B, MRPL50, MIF, TLN1, PPP2CA, AKAP8L, FAM177A1, ARPC1A, NOC3L, STAT5A, VPS35, CMTR1, UGP2, TSLIG3B, TXNL1, GMPR2, PHF3, TOP2B, PES1, DCTN1, ADH5, WASF2, GNL3, GNB1, STK26, CTR9, MCAM, PRKRA, ACO1, MRM3, AIFM1, CKB, CTTN, EPB41L3, EEF1G, CAPN1, PAIP1, RNASEH2B, NTMT1, NELFA, RAB3GAP1, USP14, STAT3, DMTN, COPB2, CDC27, BRAT1, SEPTIN7, YWHAG, TMPO, SEC31A, HEXA, PYM1, RWDD4, PRPF3, MCM2, GDI1, PURA, PPP6C, GAK, FNBP4, NDUFS2, ETFB, TARDBP, HEATR3, NECTIN2, METTL5, GNS, DNM2, EIF3B, TPRKB, PKP3, CBFA2T3, TTK, GLUL, DYNC1H1, COPE, CTSZ, MRPS6, POMP, PYCR1, NIFK, UQCRH, OAT, RDX, NAPRT, DPM1, SNX9, NAP1L1, LSM8, HNRNPA0, CLPX, ESF1, GPALPP1, MDH1, PSME1, DDX46, PDCD6, NOSIP, DNAJC5, FANCI, CDKN2C, AFG2B, ABHD14B, IQGAP2, SURF6, RPA3, NSF, MPHOSPH10, ARRB1, HEXIM1, DBT, RFC5, TGFB1, AMDHD2, GINS3, IGF2BP3, PPIL2, EXOSC8, EXOC1, PAIP2, HEBP2, PPID, MRPL11, EXOSC5, DARS2, GTPBP10, EIF4A1, ALDH5A1, CRTAP, TTC4, MCM7, SEPTIN11, IMP3, EZR, WTAP, PRCC, PDIA3, ETHE1, RDH13, TNPO1, CSK, YWHAH, KGD4, CAVIN1, PRKAG1, PRIM1, SELENBP1, LSM2, CDK9, SKP1, CCNH, ILF3, M6PR, PSPH, PPIP5K2, EHD1, NDUFAF4, NUP58, NOP2, SMC3, HNRNPF, SNX1, GSS, DCXR, HK2, ATXN10, CFAP298, BCLAF1, MORF4L2, NAT10, HSPH1, POLR1B, TBCD, PPIB, TSPYL5, ST13, HSPA4, ILF2, SMNDC1, MTHFD1, DYNLRB1, PPME1, DNAJC7, EHBP1L1, CLINT1, WDR36, GORASP2, PDAP1, TRMT10C, ATPAF1, GSTT1, ALDH1A2, PPP2R1A, CSNK2B, TKFC, PTPN12, AKR7A2, EARS2, DDX3X, GATD3, MCM5, ANXA1, PSMA4, SMARCC2, TOR3A, IPO11, NHP2, EPRS1, VAC14, SF3A3, COMMD9, GRK2, CDC23, DHX9, ATP6V1H, EIF4B, NFS1, CDK1, RAD50, EXOSC3, SMC4, SLC25A11, CDK5, DPH7, CUL1, COTL1, UTP4, AAMP, CCND3, RENBP, TELO2, SLC25A4, ARHGDIA, HDAC2, CBX1, CLEC16A, HNRNPA1, ORC4, UQCC1, GPD2, TMSB10, USP10, PAFAH1B2, PCYT2, SNX5, CALB1, NDUFS3, DLST, PPP2R5E, CORO1B, GDI2, YWHAE, KARS1, MTPN, NAGK, LONP2, CNDP2, MAD2L1, MYDGF, C9orf78, SH3BGRL3, DNAJC2, SORD, FH, DPF2, HARS2, COG8, FDFT1, LAS1L, GMPR, COPS2, NDUFB10, HMOX2, NSRP1, CENPF, ANXA2, NIPSNAP3A, STAT1, GFUS, GATA1, RPS19BP1, GSTZ1, MMAB, SCCPDH, GOLPH3, RHOG, NOP14, APIP, NFATC3, CCDC50, SCFD1, GAB2, CCNK, STXBP5, EXOSC2, ASNS, YWHAB, CDC34, TOR1AIP2, PRCP, TRIP10, FKBP4, LARP4, NADK2, TGM2, ERO1A, DAP3, TPP1, AARS1, ETF1, RAB35, UBE2G2, GLMN, TRRAP, RRM2, PYCR2, DIAPH1, AMBRA1, COMT, PBK, EEF1E1, GNL2, GEMIN4, RLIG1, FAHD2A, HSD17B11, DDX1, HSP90AA1, NAP1L4, FERMT3, LENG1, ATP6V1F, MRPL14, COPG1, PUS1, MBD3, UFD1, TP53I3, FXR2, SRPRA, CCT6A, DNAJC3, ANXA5, ANAPC1, DDX27, VPS4A, RSF1, PPP2R5C, SKA1, IWS1, ORC2, PSMB9, PFKL, ZFYVE16, SNX8, STAU1, PEX14, LMNA, DCPH1, LARP1, SLTM, DDX39B, TLK1, RAB11FIP1, EXOC4, UAP1, XPOT

Column: table_s1_bbae128.xlsx-Case_Study_2-5-FU-Gene
Genes (650): GAR1, DLGAP5, PNPT1, RHEB, RBMX, RRM2B, MTHFD2, STK24, FKBP9, FMC1, MKI67, CBX3, PRDX2, ILF3, OAT, CPT2, DDX21, LAMC1, RBM39, HNRNPU, RRBP1, PMPCA, TFAM, SREK1IP1, PLAA, CALR, NOL11, SQSTM1, SRSF1, GINS4, SEMA4C, G3BP2, CCND1, PRMT1, GORASP2, RFC2, ZC3H4, SH3GL1, SAP30BP, EIF2S3, NTMT1, CDK4, NPLOC4, TIA1, PTGR1, WDR12, NEMF, NOP14, MTA2, KIF23, NDUFV3, FAF2, GOLPH3, TBCC, LUC7L3, UHRF1, ZFAND3, NDUFV1, CHCHD3, ATP2B4, GADD45GIP1, HMGB2, PRDX4, HNRNPM, SP100, SSB, SMARCC2, MRTO4, TPPP3, HNRNPUL2, ARL2, KCTD3, MORF4L2, PSMG1, EIF2A, SMC3, PPIB, GSTM3, ANP32B, TRPS1, ENO1, SIKE1, KIF11, PTPA, LMNB2, RACK1, FEN1, PTBP1, RAB13, NOP58, BLVRA, STK10, SACK1H, NOP53, ELOB, HSPB1, FUS, PRKACA, SREK1, DDX27, BYSL, NHERF2, CSK, TARDBP, SDE2, GOLGA4, CDKN1A, SUMF2, PLOD2, BACC1, SRRT, ITGB1, CRKL, AFG2A, SRRM2, TGOLN2, SRSF9, SNX8, ERAP1, NUDCD1, PRKAR1A, PRPF8, EFHD2, RAB5A, TRIM16, SLC4A7, CCNB1, ELOA, BAZ1B, TMED10, FIP1L1, BCAP31, CDK5RAP3, IMPDH2, FTH1, DNAJC9, HDLBP, TRIM28, FANCI, ASMTL, FUBP3, SNRPA, RAB3GAP1, MTDH, CLPP, MDC1, PABPC1, TOMM34, DNAJC10, NUP50, HSP90B1, MAGED2, RTRAF, ACIN1, ZC3HAV1, SEPHS1, EFTUD2, HMGCS1, CDK2AP2, RPN1, BCL2L2, COA4, DHFR, PDLIM7, PLOD3, VPS11, DUS3L, XRCC5, ADSS1, TCOF1, OPA1, PUS7, DUSP3, NLE1, NPM1, HNRNPH2, ARID4B, STUB1, DDX39B, BOP1, DBT, ZFYVE19, MYDGF, GRIPAP1, EPPK1, LRRC59, MATR3, HNRNPL, PHF5A, TRIP6, HNRNPDL, RTF1, HEXIM1, ISY1, PCLAF, ATPAF2, CHID1, EIF1AD, SAE1, S100A8, EPM2AIP1, FAM120A, ATP6V1H, KIF15, TGM2, PSIP1, CTBP1, DTD2, DECR1, RAB4A, DSP, ZNF217, WDHD1, DNAJC3, ASS1, MAD1L1, IARS1, RAB35, PTPRK, SON, ALDH7A1, PPFIA1, ARF6, CWC15, PTMA, SCIN, EPB41L1, CTNNBL1, ITPK1, TRAP1, RBM14, CLTC, U2SURP, CRBN, MLPH, SND1, VAPA, ANP32A, COLGALT1, SNRNP70, ATP1A1, PUS1, SMARCA4, PDIA3, HNRNPH1, RSF1, LYPD3, TOP2A, TMA16, ABCF2, TRMT6, SNRNP40, EIF4G2, CTBP2, FDPS, PSPC1, EEF1G, GANAB, SNRPD1, AHSG, PRPF19, FH, PTGES3, DNMBP, MON2, ANLN, CHLSN, RBCK1, DHX9, DCPH1, S100A9, BANF1, L1CAM, DUT, CTSL, PHPT1, H1-10, GLUL, SMC1A, YBX1, PRKAG1, NMD3, NAA50, TOP1, CSNK2A1, UBA6, SMARCA5, FOSL2, ESYT1, IGF2R, LSM14A, TXN2, DEK, UBA2, CIP2A, EIF3G, ARFGAP1, PNISR, HNRNPA1, RBM4, KTN1, SLC1A5, TPX2, RPUSD2, SAMHD1, GTPBP3, SNRPD2, DNMT1, H4C1, S100A6, STAT1, NCOA3, OGFR, SFN, SF3A2, USP8, TIAL1, SYTL2, SFPQ, GET3, EBNA1BP2, TYMS, TRUB1, GRHPR, OLA1, RBM3, POGLUT3, ACACA, GLRX3, DDX42, SERBP1, GTF2I, CPSF7, TOX4, PES1, DSG2, DPH2, EHD1, NDUFV2, ATP5PF, P4HA2, LSM7, RBM25, ARL6IP4, GTF2F1, PTPN1, ATE1, C19orf53, CPSF6, SMNDC1, NUCLEOLIN, SPC24, HSPA4L, ISCU, GATAD2A, GBF1, CNOT2, MYO5C, ACO2, AAMP, IMPDH1, SET, TWF1, HMCES, HNRNPR, SEH1L, PRPF6, HNRNPC, UBA1, FHL2, THOC2, RPA1, STX7, TNPO3, RUFY1, KHDRBS1, AIFM1, UBE2R2, ARFIP1, EHMT1, RRP12, TRMT61A, NEDD8, PRMT6, FAH, FDXR, NCAPD2, SMARCE1, ATP6V1F, PDCD10, HECTD1, CLPX, EIF5, ANXA5, PXN, CD9, C8orf33, STRN4, S100A13, CETN2, RRM2, RAB10, C1orf226, RFC4, NAPA, FTSJ3, DDB2, PPIG, LARP7, NUDT5, RB1, NUDT21, RTN4, PDS5B, RPAP3, SCAF4, IRF3, MYOF, HNRNPH3, GALK1, MTHFD1, CSDE1, BCLAF1, GLG1, CLIC4, BRK1, ROCK1, BIRC6, UCK2, DUS2, EIF3CL, COPB2, CLIC1, UBTF, NCAPH, PTGES2, IRF2BPL, ADH5, TK1, LGMN, CCNH, NOL7, AIP, NDUFS1, GAA, PFDN4, CS, NDUFA2, CALM1, SMARCC1, DTYMK, PPID, LMNA, PKM, TRMT2A, ATP6V1C1, G6PD, ARL8A, NRCAM, OCLN, PITHD1, PARP1, PAF1, DKC1, ADRM1, SRP19, NUFIP2, FAM50A, EXOSC6, DNAJB11, SUMO3, RECQL, BRAP, ARPC2, ERP44, TAF15, NIFK, FANCD2, VPS33B, CALCOCO2, DDX56, CNP, SEC13, GALE, GPD1L, UBE2Q1, PSMD6, SUB1, SRM, PMM1, CANX, CBX5, BCL9L, CDCA3, PCM1, EIF2B5, TRIM25, TOR1A, NONO, SIL1, TAX1BP1, MPRIP, GOLGB1, DDX23, KPNA4, SLC3A2, HMGB1, CTTNBP2NL, EIF3H, PWP1, HYOU1, PLA2G15, RRM1, RAB2A, STAU1, MAGOHB, GYS1, HAT1, HK2, VAPB, PDIA4, AGRN, ZFAND6, VAMP3, CCAR1, ABCF1, TPT1, CAPNS1, PAXX, ALDH4A1, MYH9, CCDC117, XRCC6, ERO1A, CIZ1, DCTN1, HNRNPA0, NOLC1, ANXA2, RTF2, PPM1G, M6PR, PGM3, CMBL, CLNS1A, TRRAP, SMC4, TUBB, NHP2, RCC1, NUCB1, ACTR1B, PCNA, HNRNPA2B1, YJU2, MIA3, EEF1B2, SPR, HDGFL2, UPF1, EIF4A2, RBM27, PARD6B, ADAR, OGDH, RABGAP1, TRAPPC9, EEF1E1, RALY, SQOR, GCC2, BRIP1, LIG1, SURF6, DDX24, COPA, ELAVL1, SPECC1, ZC3H18, LMNB1, H1-5, PFAS, RPIA, FXR1, OSBP, TFRC, MACROH2A1, H3C1, PLEKHM2, CSE1L, UGDH, TPR, GREB1, LARS1, ZC2HC1A, NSF, AP1G1, SSNA1, GCC1, H1-3, PDCD6IP, NFIC, ZMIZ1, SRSF3, USP39, CHD4, STX4, NUP88, HNRNPAB, MYG1, GOLGA1, EXOSC9, CDC5L, PAPSS2, KPNA2, CTSD, PCP4, SPAG5, NIPSNAP1, SZRD1, SF3B1, VCL, HDHD3, U2AF2, GCN1, RSL1D1, CEP43, NSUN2, DHX29, SCAF11, EIF6, GAN, ZNF622, DCK, TXNRD2, ANXA4, ATIC, SART1, DDX5, EIF2S2, SUPT6H, PA2G4, VCP, CDC73, DDX1, SH3BP5, NECAP1, TUBB6, AHCYL1, RYBP
